Paper: PMC10978812
Gene lists read by software from the paper's tables and supplementary files (Rummagene). Names were converted to human gene symbols, whatever the organism studied; row order is not kept.

Column: mmc13.xlsx-Sheet1-Additional_file_12_Table_S8_1_Predicted_binding_miRNAs_between_proximal_and_distal_PAS_of_mRNA-Protein_matched_genes_in_GOM_vs_NOM_group
Genes (411): ABCC9 ABCF1 ABRACL ACAD11 ACAD8 ACADM ACLY ACVR1 ACYP2 ADAMTSL4 AEBP1 AGPAT2 AGRN AIDA AIMP1 AKAP10 AKAP8 ALDH9A1 ANGPTL4 ANKHD1 ANKRD13D AP2M1 APBB2 APOA1 APOE APTX ARFGEF1 ARHGAP17 ARHGAP4 ARHGAP9 ARHGEF10 ARHGEF17 ARL1 ARMC1 ASCC2 ASF1A ASPH ATG16L1 ATG7 ATP8B2 ATXN2L BAZ1B BET1 BIRC2 BNIP1 BPGM C1QA C1QTNF1 C1RL CADM3 CARD8 CARM1 CARNS1 CBX3 CCDC167 CCM2 CD47 CELF1 CENPV CHI3L1 CIAPIN1 CIRBP CLCN3 CLIP1 CLPTM1L CLSTN2 CMAS CMTR1 CNN2 CNRIP1 COG4 COG5 COL5A1 COL5A3 COL6A3 COMMD8 COPG2 COQ10B CSGALNACT1 CSK CSPG4 CTR9 CUTC CWF19L1 CYB5R1 DBR1 DCAF13 DCAF7 DCTPP1 DDX60 DEK DGKZ DHRS1 DICER1 DIP2A DKC1 DLG1 DMXL1 DNAJB11 DNAJC13 DNAJC25-GNG10 DNM1 DOCK9 DPP3 DRG2 DTNBP1 EHBP1 EIF2AK2 EIF2S3 EIF4G1 ELP6 ENPP2 EP300 EP400 EPB41L3 EPHX2 EPS15L1 EXOC7 EXOSC2 F8A3 FCGR2A FGF2 FHL2 FIG4 FLOT2 FMOD FNBP1 FNDC3B FTO GART GBF1 GGA1 GINM1 GIT2 GLA GLG1 GLUD1 GNB1 GNE GOLIM4 GOPC GP1BB GPX8 GSTM2 GSTM4 GTF3C2 GYS1 HAAO HDAC6 HDHD2 HECTD3 HERC2 HERC5 HM13 HNRNPUL2 HPCAL1 HPRT1 HRAS HS1BP3 HSD17B6 HSD3B7 HSDL2 HSPA12B HSPA13 HSPA1B HSPA4 HTATIP2 IL6ST IMPACT INF2 INPP5A ISCA1 ISOC1 ITGA6 ITGAM ITGB1BP1 ITGB4 ITPA ITPR2 JAM3 KDELR2 KDM5A KHSRP KIAA1217 KIF21A KLC2 KLHL36 LAMP1 LBR LEMD3 LGMN LRBA LRRC25 LRRC40 LRRC59 LRRN4 LRSAM1 LSG1 LSM12 MAOB MAP3K4 MAT2B MAVS MAX MIER1 MIF4GD MKRN2 MLKL MMP19 MPI MPP1 MRGBP MRPL10 MRPL44 MRPL45 MRPL46 MRS2 MRTO4 MTMR14 MTSS1 MXRA7 MYH9 MYO9B N4BP1 NACC1 NADK2 NAMPT NCDN NCF4 NFIA NFIB NFIC NIFK NIPBL NMT1 NOL3 NOL6 NOLC1 NPLOC4 NRAS NRM NUMA1 NUP188 NXN NXT1 OAS2 OGFRL1 OLFML1 ORMDL3 OXLD1 P3H1 PACSIN2 PAICS PAK1 PAK2 PARP10 PBX1 PCNT PDE6D PDXK PEPD PEX14 PFDN1 PFKFB3 PFKL PHACTR4 PHGDH PHYHIP PIEZO1 PIGK PIK3R1 PIP4P1 PITHD1 PITPNA PLAUR PLD1 PLGRKT PLS3 PLSCR1 PLSCR3 PLXNA4 PLXNB2 PMPCA PMVK PNPLA7 POLR2A PPM1B PPP1R12C PPP3CC PPP4R3A PPP6R2 PRDX3 PRKAR1A PRKD1 PRKRA PRPF38A PSMD14 PSMD2 PSMG3 PTPA PXK PYROXD2 QRICH1 QRSL1 RAB2B RAB32 RABGAP1 RABGAP1L RABL3 RAC2 RAI14 RANBP3 RAP1GDS1 RB1CC1 RBM4B RBM8A RCC2 RECK ROCK2 RPE RPP14 RRP12 RXRB SAP30L SARS2 SCARA5 SCYL2 SEC14L1 SEH1L SEL1L SEMA3C SIRPA SIRT2 SLC27A4 SLC30A1 SLC35A1 SLC35E1 SLC35F6 SLC38A10 SLC44A2 SLTM SMARCA4 SMARCD2 SMPD4 SMS SMYD2 SNAP29 SNCA SNUPN SNW1 SNX21 SORBS2 SPECC1L SPR SPTLC2 SRGAP2 SSH3 SSRP1 STK3 STRN4 STS SWAP70 SYNCRIP SYNPO TBC1D10A TBK1 TCF25 TCOF1 TFCP2 TFG THOC1 THOC2 THTPA TIMM29 TIMM44 TIPRL TLE4 TMEM11 TMEM167A TOMM20 TOMM34 TPBG TPM1 TRMT11 TSSC4 TTC8 TUBA1A TUBGCP3 TWF2 U2AF1 U2SURP UBFD1 UBL3 UBR2 UBR3 UBTD1 UBTF UFL1 URB1 USP11 USP16 USP19 UTP3 VPS13D WASHC2A WDR43 WDR44 WDR45B WDTC1 XPO1 ZC3H7A
